Paper: PMC6609803
Gene lists read by software from the paper's tables and supplementary files (Rummagene). Names were converted to human gene symbols, whatever the organism studied; row order is not kept.

Column: CAS-110-2258-s001.docx-0-Gene_Name
Caption: mutation of PTPN4 was identified with the highest mutation ratio of 90.90% (Figure 1B, **Table S1**)  Click here for additional data file
Genes (89): NBPF3, FCGBP, ARHGEF10, FCN2, BCL11B, ZNF732, ADCY1, GPR153, PHKA2, NEFH, BPIFB2, CHAF1B, FBN3, ZNF324B, POP1, ZNF423, KCNH1, SHROOM3, ROBO2, LAMC3, DMXL2, SPATS2, TSHZ2, SYT6, RGS19, ZNF676, FAM193B, ZNF721, KIF25, CNPY3, SCG2, POFUT1, PGBD5, ASTN2, NLRC4, ARHGAP9, PLAAT1, TRPV4, ZNF780B, ZNF138, SIGLEC9, HAGHL, GRIN1, KIF19, SIRPB2, ADAMTSL1, FGD5, MICAL2, PPP1R1A, SKOR2, ZNF841, ZNF616, ZNF675, SNRPC, FNIP1, KLHL3, ATP8B1, ATF5, HECW1, ZNF716, B4GALNT4, MUC17, ZGPAT, MAPK8IP2, CLIC6, C14orf180, ZNF680, SETD1A, VAV1, PPP1R3A, NFATC3, TENM3, TP53, RASL11B, USP20, NCOR2, METRN, JAK3, PCK2, CFDP1, ATP2B2, KMT2D, PTPN4, ZNF99, CASR, WNT2B, DNAH10, DACT1, THBS2
